Paper: PMC9964470
Gene lists read by software from the paper's tables and supplementary files (Rummagene). Names were converted to human gene symbols, whatever the organism studied; row order is not kept.

Column: materials-16-01380.nxml--Samples
Caption: equipment, as well as a spectrometer EDS—EDAX OCTANE Elite Plus—Silicon drift type, were used. **Table 2**  Samples taken from the apse mural paintingST1ST2ST3ST4ST5ST6ST7ST8
Genes (6): MMP11, CD82, CRYBG1, ST7, DENND2B, SDCBP
